Paper: PMC12209443
Source: Rummagene, which extracts columns of genes from supplementary tables. Genes are given as human symbols even where the study used another organism, and not in the table's order.

Column: 41467_2025_61134_MOESM3_ESM.xlsx-MPXV_vs_Mock_D4-Gene
Genes (1748): ERI1, MOXD1, RRM2, COL16A1, GABBR2, COLEC12, COBL, ADCYAP1, WAPL, RPL11, ILF2, EIF2S3, ZIC4, AKR7A2, LRRC7, SHROOM3, TPST1, NASP, LRRN2, RERG, MRAS, MTUS2, DLX2, DEPDC1B, HMGB3, KIAA0825, RPL5, FTL, KCNK3, UHRF1, FKBP5, CHST3, POU3F4, SLC39A12, BCL11B, MAPKAPK2, NABP2, C1RL, IGFBP3, ITPR2, ELN, RPL3, PDZRN4, SOX11, PLK1, APC, PRR13, ERG28, NUP58, DEPDC1, TBCA, SCG2, ST8SIA4, SMU1, RGS11, RPLP0, MYEF2, STARD3NL, UFSP2, CSNK2A2, PPP2R2C, TCEA1, NKX2-1, RAN, TAGLN2, PRRX1, ARHGAP5, PLS3, DTD1, STARD9, TIAM2, TMT1A, TACC3, BARD1, MLLT10, NRP2, SINHCAF, RNF217, RPL13A, MFAP3L, CRIM1, RPS23, PHF24, VGF, VDAC2, DLL1, ORC2, MFNG, HMGB1, CUX1, SOX2, PEF1, SMPDL3A, RPS25, ESD, SORD, CNIH3, SRSF10, NR3C1, CEND1, COMMD6, F3, IST1, TRERF1, SORCS1, EIF3H, NEDD4L, LDHB, RRM1, PCDH11X, PDGFA, RMI2, LRATD2, PIMREG, CEBPD, RBM12, USP46, EPHA3, ADCY1, TMEM131L, SERPINF1, CDH24, GUCY1A2, ACHE, SMPD3, FDFT1, CHEK2, GASK1B, JAK1, TET2, JUN, LSM4, UXT, DPP7, KCNAB3, CD83, MSH6, SLC12A2, RGS17, HSD11B1L, CDH4, EPHA5, DDN, GAB1, PARP14, SLC25A4, PCSK1N, EIF3D, GRB2, NXPH4, YPEL4, POLD2, ASCL1, GFRA2, HNRNPK, CYB561, NAV1, SCN7A, PIP4K2B, EIF3E, LRRC37A3, CEP126, SMYD5, PAFAH1B3, COPZ1, RSPRY1, MCM10, GOLT1B, CADM2, SRSF4, PHACTR3, SLC25A41, PMP2, EHD3, PTPRZ1, F12, UBASH3B, EIF3I, PCDH11Y, RGS20, TTYH1, CCN2, RAC3, SEMA6B, INTS3, TRAF3, GABARAP, FTH1, VSTM2B, SAE1, TENM2, RPL15, CHRDL1, CKS2, THEM4, CDK5RAP2, NPC2, VASN, HKDC1, MRC2, BNC2, ERAP2, TMED7, CENPA, SEMA3B, SPRY1, MMP24, LMO1, LMTK1, GABRA4, POLR3G, IDI1, GLRX5, SEZ6, RASGRP1, SEPHS1, ELFN1, RPS5, PRCD, INSC, CENPV, STOX1, FBXL18, FBL, COL25A1, TRIM28, CNGA3, MED30, STH, HS3ST4, ROR2, RSRC2, MOB1A, TCF3, RPS13, RNF112, KIF20A, ITGA6, COL1A1, TICRR, SAMD4A, ANLN, RGCC, SLC12A5, RPL10A, OLFML3, HEPACAM, PDGFD, SRRM4, MLLT11, POLQ, CD24, ERRFI1, STX1A, SUSD4, ALDH1A3, PTGER3, GOLGA8A, SEPTIN11, FILIP1L, MCUB, MAPT, SERP1, NDN, AKAP17A, POLR2C, NUDT4, KCNQ5, G3BP1, SOD1, SH3BGRL3, SLC25A5, ANP32B, RASGEF1C, NCOA1, FABP7, PACS2, ASIC2, EIF4A1, COL27A1, NUDT3, SCGN, PLRG1, RNF175, ZBTB33, RPS12, S100B, ZNF367, BEND6, S100A16, TMEM268, RPL41, RECQL, PRSS12, C2CD2, MLEC, CSMD2, TMEM184B, ZFTA, FAM76B, STMP1, HOMER2, PLEKHA2, MYO15A, PDE7B, MMAB, SRSF9, RNF157, ENC1, DGKZ, THBS1, LSM5, EWSR1, CCT8, CACNG8, EIF4EBP1, FAM110A, PSMA7, DOCK3, SYN1, KCTD1, TTC39C, CYP7B1, AGFG1, CBLN2, NECAB1, PRKACB, PCSK1, TRIP13, ARHGAP20, EIF3F, NR2E1, CTDSPL2, PLAAT4, CDKN2D, GABRA5, EPCIP, ARL5B, ARHGAP19, ARPP21, PDE10A, HMGCS1, GTF3C3, LUZP2, FBXO5, CCDC43, CTSA, CKAP2, RPS3A, CDH20, CDKAL1, PHF5A, MED12L, ECD, CLEC11A, CFDP1, FXYD7, RBP1, DLX6, GLCCI1, RYR2, THSD4, FRMPD4, MARCHF3, IGF2BP1, SLC1A2, ELAPOR1, SLC6A11, TIAL1, CSDE1, FBLIM1, PPP1R18, DDIT3, SLC8A2, FAM131C, NXT1, RBM3, EIF4EBP2, MCCC2, GCNT2, PRRT2, SYNPR, MAPK12, RPL32, HELLS, GNPTAB, FAM149A, CAMK4, RNASET2, RUBCNL, VSTM4, NUDCD2, ADAMTS3, SNX4, PRKCE, SPAG9, ACTG1, HEG1, FRMD3, SCN2A, GPR155, GNAQ, FZD8, APEX1, TPCN1, KNSTRN, CACNA1C, FRAS1, KDM4C, ZNF738, PSME3IP1, CENPW, DZIP1, SUPT20H, ALCAM, IFITM2, CHD5, CFAP44, ZMAT4, MAN1A1, ACSS2, NRIP3, ATP2B1, EEF1D, HMGB2, SETBP1, TEX2, GLT8D2, LONRF2, INTS6L, CDK1, SYNCRIP, PODXL2, TAFA2, NAP1L2, CORO1C, MYO1B, SLCO1C1, TRAFD1, TMSB15A, PITPNB, RNF168, ARID1A, GUCY1B1, CYP4V2, PSMB7, FAM43A, HMGCR, RPL18A, NAP1L1, TOMM20, ARF4, BICC1, CAPZA1, TMEM63B, C8orf34, TIMP2, PLCB1, PTN, EGR1, EIF3G, SNRPA, RIOK3, GTSE1, COL4A6, CBX5, HELZ, HNRNPD, SNCB, SMNDC1, UBE2Z, GNAL, TNR, DUSP6, FOXN3, IKZF5, CSNK2A1, IL1RAP, SCN2B, NSD2, MGARP, BOD1, XYLT1, PPIA, UBE2M, PIM3, OPCML, LYSMD2, GDA, SEL1L3, ATP5F1A, PCLO, TFAM, FDPS, DISP2, ATP6V1G2, DLG2, NCAPG2, CCT4, SST, RPS15, NOS1, BTF3, FAM216A, THBS2, GNG12, CDCA8, PCOLCE, DSEL, HSPA9, LRP2BP, SAPCD2, C7, UBE2QL1, NFIC, NSF, TRIR, NETO1, PRKCA, ATP2B2, PURA, RPL13, CHRM1, FOXN4, HNRNPA1, RPS15A, DYNLL1, CDCA7, PAICS, LAMA5, TMEM130, DOCK10, GDAP1L1, SOX6, IPO5, PAK2, LMO2, CFI, RPS7, LRIG1, WNT4, RNPEP, MTMR1, SRSF3, SYT7, ERH, RPL31, RPL23A, SLC1A3, ARHGAP15, SLC3A2, GAS1, KPNB1, FBLL1, LMNB1, SYN2, MCM6, TMEM59L, SPC25, RPL6, GPC4, ANKH, HPCAL4, DHX9, GPR162, SF3B2, MEF2A, HNRNPF, LRRN3, ACVR2B, MCF2L, RPS10, CAMK2N2, CYP2R1, LGI4, LPIN2, ELAVL2, ERBB3, TSC22D2, COLGALT2, NSA2, PRICKLE2, CKB, CELSR3, GIT1, CYP4X1, MGP, CACNA1B, TM6SF1, RBM22, YWHAE, SPRY4, DOC2B, ZNF382, CDCA4, NFASC, DBF4, SACK1D, PLPPR2, ICA1L, GRIN3A, PDGFRA, ZNF442, MAGED1, TANC2, EPB41L4A, C12orf57, KCNK2, BMP3, RAB33A, NRM, RPL30, PPP2R5B, FAM184B, RRAGB, EPHA4, PFKP, CD44, TRA2B, RBFOX3, DNAJB9, SOBP, HNRNPA3, ARX, PDE2A, COX7A2L, FAM107A, COX4I1, SLC24A3, SP8, TSHZ1, SLAIN1, TMEM132E, KIFC3, SORL1, CCNT2, CMTM8, SRSF1, EFCAB14, CENPU, DTD2, DPP6, HNRNPA0, SH3D19, CALB2, CSGALNACT1, CHST7, EPB41L3, TMEM108, PHLDA1, PARM1, PITPNM3, ANAPC15, BTAF1, IL1RAPL1, DLGAP5, STC2, KIF4A, KATNA1, AP1S2, DNHD1, ETV1, IGIP, RNF7, RPS11, RGS6, NACA, LSAMP, LTA4H, COL6A3, PTPRO, PTPRR, NAV3, GRAMD2B, COPB1, ONECUT3, LPAR1, B3GAT2, PPARGC1B, TGIF2, VBP1, CUL4B, FANCM, STAT3, PMP22, PGBD4, LHFPL2, OSBPL6, HINT1, AURKB, MEIS1, KIFC1, TP53BP2, HTRA1, CKAP2L, DCLK1, MAFB, CBX7, GAPDH, IFI44L, PRC1, FHL2, RAB27B, SRCIN1, SDC3, ODF2, MYH10, SHISA6, ARHGAP6, CCNG1, EIF3M, PIAS1, TXNDC16, LTAP1, ELOVL5, SMOC1, RANBP1, PTGR3, ADARB2, RIMS1, PTP4A2, UPF3B, SACS, LPAR4, PPP2R2A, SPIRE1, TMPO, KIF14, HNRNPH3, RFWD3, GNPDA1, DEK, KIRREL3, SEPTIN6, B4GAT1, TMEM14C, DENND5B, ILF3, CCNG2, ALKAL1, ALYREF, CD46, ARFGEF3, ISLR, ARF1, PID1, TRNP1, PLAAT3, RPL7, ENHO, BMAL1, MAT2B, GBX2, KCND2, UBA2, DYRK3, ABLIM1, MAML3, VRK1, OPRL1, CBX1, TGFBR2, NOAZFP, GNS, TPRKB, RPL35, BTG3, PTMS, GFOD1, L3MBTL1, STK24, CBX3, DIP2B, PMEPA1, ITPRIPL2, SNRPE, ARL2BP, ZNF503, GALR1, RBMX2, COL3A1, IQSEC2, KIF23, PLXNC1, NTNG1, TF, B2M, CCDC14, HES5, ABCB7, FAM110C, MEX3D, BRIX1, CREG1, TCF19, OLA1, ZIC3, ADCY2, PRIMA1, SNW1, TRAK2, SOCS3, NHP2, CLSTN2, CKS1B, ADCY5, VSNL1, RUMY4, ATP1B1, BAMBI, RPL8, ZHX3, CNTROB, CSF1, TYW1, CHD4, PTPRN, TEX15, BEGAIN, B3GAT1, GALNTL6, SYNGAP1, NRG3, TOR1AIP1, GRIP1, PCP4L1, NEO1, CKAP5, HEPH, NEK2, SMOC2, FGFBP3, CACNA2D1, CDCA5, HES6, GULP1, GLRA2, SEC22C, PRNP, TGIF1, FNDC10, CS, SELENOP, SPECC1, SLIT1, PSMB3, HJURP, TMED8, MAD2L2, PTPN4, IFITM3, FBN1, CLNS1A, ADAMTS15, LAMB1, RPN1, JDP2, UHRF2, AK5, ATP1B2, PIK3R3, SUMO2, POLR1D, CCT2, COPB2, KAT6B, BUB1, ARK2C, ZNF844, ZNF706, PRR15, PTPRK, KCNJ3, LYPD1, ARHGAP11A, STXBP1, PPP1R16B, MEGF8, CDH2, RPL21, NPNT, TYRO3, ESYT2, DUSP8, ATP5MC3, PHYHIPL, LGALS1, EYA2, NDUFAB1, EIF2D, DOCK5, IK, UBTD2, SYT4, SMARCB1, CCNL1, MN1, LRP1, SLC25A3, PCBP1, ASTN2, RETREG1, TUBA1B, UBE2S, LRRC42, LTBP3, PCBP2, WDR36, NDRG4, UST, GRIA2, C1QL1, INSIG1, TTK, ITIH2, BHLHE22, ABCC9, COL13A1, PARD3, LHX6, RALYL, COPS2, COL26A1, TSNAXIP1, NID2, SET, TRMT112, SVBP, SAT2, TGM2, PPAT, MMS22L, GPR176, NCALD, GREB1, ACKR3, SULF2, NT5DC3, STARD4, NXPH2, MKRN1, SPOCK1, SYNDIG1L, WEE1, PIANP, RPS14, SPHKAP, BIRC5, TMEM209, SIAE, CNGB1, PRKAR1B, MARCKSL1, CPNE6, PHF21B, KIF2C, CEBPB, A2M, CSPG5, KNL1, AGBL1, SMC4, DCDC1, LDLR, SERPING1, CCNI, SREBF2, SRGAP3, CHRM3, TFDP2, ZNF365, SNPH, STXBP5L, EIF3K, GNL2, H2AX, UBE2R2, MYO10, ATP6V0E2, SLC20A1, FAM181B, PGBD5, TROAP, MSMO1, RPL7A, METAP2, ITGB5, C18orf21, BRINP1, FAM163B, DNMT1, UNC5A, VEZF1, RHOV, CRABP1, MDH2, CPEB4, RBM18, KLHDC8A, AHR, OLFML2B, FRMD4A, MICA, FAM219A, MEST, IFITM1, ST13, TTLL7, ADORA2B, CNTN3, NTM, UBE2E3, MAF, SCARA3, USP16, CACNA1I, ARHGAP26, LHX8, THRB, PRSS23, CAV2, MCM5, TCP1, EMID1, CTXN2, ECE1, ACSS3, AGAP2, H2AZ2, CAMK1, CNOT1, AHDC1, NUCLEOLIN, RHOJ, CBLN4, NUF2, NDUFAF3, CASC3, COTL1, CAMK2N1, POSTN, STIM2, TMEM163, ZBED5, PON2, SYNGR1, ZNF780B, FGL2, SERPINE2, SSR4, GALNT10, DRD2, PALM2AKAP2, UBXN1, CDIN1, PARP9, RSPO3, SLC35F1, PREX1, DCTN2, MTX3, DHCR7, TMED3, MTHFSD, ADRA2C, ZNF677, DNASE2, MATN2, GNB5, RPL37A, C1QL2, RPS6, PA2G4, ANXA2, CLK1, IGBP1, NBL1, ZNF395, PATL1, GNAI3, GOLM1, CNKSR2, OGDHL, EEF1A1, DKK3, CCNB1IP1, B3GNT5, EIF4B, CLVS1, JMJD1C, CNTN4, WNT10B, SCML4, MYBL2, TOP2A, CDCA2, SECISBP2, DDX3X, WDR76, TAX1BP1, YBX1, SLITRK4, ACVR1C, TPGS2, KCNH5, CNBP, PNMA3, SIK2, CCAR1, TUBB, RHOA, PTPRG, RAB3IP, TENM4, GRIN2A, BCL2L11, DCX, APOLD1, DHRS3, ARL6IP6, BRIP1, FGF19, RBBP4, TRIM59, ZHX2, ITM2C, ADGRB2, PITPNC1, NTSR1, RGS7BP, MKI67, NEXMIF, MRPL58, HES4, NRSN1, GRIN2B, PAPOLA, PDXK, HNRNPU, TMEM255A, RSL24D1, DGCR2, DCAF13, KCNH8, FKTN, LRP3, CALM1, GPSM2, MRPL51, LUM, SPON2, ZMAT3, DPP10, C1S, B3GNT4, IGF2, FHIT, MCM7, TUBA1A, LIPG, ZNF385D, COPS3, GFAP, CHST10, PRKRA, NME4, STK17A, BRK1, MAGEL2, RAB8B, ARHGAP44, DIAPH3, TNFRSF1A, MDGA2, ATP13A2, SIPA1L1, SAMSN1, ARL4D, TMEM97, CCDC15, PHLDA3, ZDHHC14, METRN, GRIA1, TOP2B, HDAC2, RPL18, SEZ6L, DSCAM, SLC45A1, ARHGDIG, SLC25A6, GNAO1, ANKS1B, PDCL, TMEM248, SNAP25, VIPR2, UBE2D3, MADCAM1, TRAM2, DCPH1, PTK2B, DRG1, ZBTB4, SNRPB, ARF3, SLC22A17, RPL19, SYNM, SPATA6, NFIX, CAMK2B, PPP1R1B, ID2, KYAT3, CREG2, ADD3, SPP1, AGT, UBE2B, CAMK2A, CMTM6, MAD2L1, EPS15L1, KIF22, TPX2, SKP2, PFN2, RTN1, ITGB8, ANK2, PROM1, LGI1, SOSTDC1, EEPD1, RPE65, ZBTB2, SOX1, SLC6A17, CSMD1, LHFPL6, SOWAHA, CDH11, PNMA8C, LGR4, TLE4, MAP3K5, IFIT3, SDK2, WSCD2, SKA1, DNAJC12, RAD51AP1, E2F5, SLC16A6, DPYSL5, ZBED4, ARL10, NCAPD2, FAM241A, LGALS3, PLPP4, HOPX, POMK, STARD13, AURKA, ARHGAP18, ESCO2, ATP6V1G1, SON, PAM, DCAF16, NRXN2, TSN, MAPRE2, ARRB1, EIF3L, SHC3, C11orf96, EBF1, TGDS, ANKRD27, EIF1, SSRP1, FUBP1, QKI, PLK4, NLGN3, PTK2, BPGM, LRP2, RP2, PRKD1, ANXA1, RUBCN, SEMA6A, SGSM1, NID1, LRP4, BNIP3L, MIS18BP1, TLE1, RPL27A, REEP5, AMDHD2, SEC13, ATAD2, CADM3, KDM1A, CDH18, NRDC, STUM, CAMK2D, ZNF512, CNIH2, LBR, PPP1CC, TMBIM6, PTPRM, FOXG1, TPT1, HNRNPDL, NCDN, ZNF804A, ACVR1, SAAL1, TYMS, RAB29, PANX2, DYNC1LI1, ISCA2, CYRIB, TBC1D8, HAUS1, ITGA2, SLC4A10, WNT5A, HDGF, UBE2I, APBA1, GAREM1, BORA, SMARCC1, KLHL36, PPP2R2B, TOMM22, CCL2, TCTA, LRSAM1, JPT2, CYFIP1, DACT2, PHACTR4, PBX1, UNC5C, IDH1, RACK1, IL6ST, CCNK, MRPL48, DENND6B, GAD1, REPS1, KCNH1, HGF, NEIL3, MGLL, UIMC1, PIM1, CADPS, GABRB1, LAMA4, UBA6, MBP, MAZ, IL33, MYT1, TNFRSF12A, ATP5F1B, RNF123, RPS3, ADCYAP1R1, RALY, MED8, DTNA, ASF1B, RNASE1, EFEMP2, HDIP1, CCNB1, FBXL2, SGO1, ADGRA2, NRARP, CCT6A, MVK, NDUFB9, HNRNPC, SYT1, HSPA4, ZNF618, PLA2G3, AQP11, AP2A2, GABRG1, EFNB3, FUBP3, ADAMTS9, LMCD1, ISL1, NRXN1, EGFR, MIMS2, SYT12, RANBP3L, GFRA3, SYNGR3, CTSB, MAPK8IP2, TCEAL9, FIGN, ENDOD1, POFUT4, PCP4, PDGFB, DCLK3, PAX6, CRKL, IGSF21, GINS2, GLTP, TCIM, PLEKHA6, MICB, MSRB3, PGAP4, TALDO1, STK26, FADS1, STK39, LHFPL4, SLC12A8, AKR1A1, CDCA3, SSPN, SPRING1, SUGT1, KIF5B, CYB5R4, PLCE1, PDE1C, GRM5, CDC20, FOSL2, GPR158, UBR7, ASXL3, CST3, ANGPT1, MSI1, ELAVL1, E2F2, DAB1, MPHOSPH10, FAP, ADAM22, CLSPN, RNF170, TAFA5, ETFB, SFRP4, EXTL3, TXNDC17, PDZD2, YES1, DDX20, SCD, FOXC1, EFS, CCDC88B, DHX15, MCMBP, SPOCK2, RASA3, FGD4, SLC33A2, ROBO3, PCNX2, OSER1, CENPI, SF1, TFPI2, RMP64, STRAP, RPL29, PLPPR5, RBMX, JPT1, MAL2, ONECUT1, NTAQ1, SFRP2, SQLE, ANXA11, MYO16, GAS7, PLXDC1, PSMA2, FBXO17, ADGRG6, RNF207, MT-ND3, PLAT, PRUNE2, BCOR, CENPH, EDF1, SAMM50, MANSC1, SRSF7, RIPOR2, DAB2, TRIM13, PDXDC1, RPL27, VCL, NUP155, TBC1D30, ALMS1, GADD45G, CDKN2C, EPB41L4B, FABP5, RPL4, CD9, NEIL1, ECEL1, SPTBN4, GDI2, ZIC1, MPC1, ANGPTL1, PBK, ATP5MC2, RPS8, EZH2, TMEM132A, KIF11, CLIC4, DNAJC21, PTTG1, PLPPR4, PBXIP1, SFXN5, ZBTB47, KPNA2, SMARCA4, PPP1R14B, PPP1R12B, XRCC5, RDX, EPN2, ARC, PRRT4, PSMA1, SLC7A14, CELSR2, CCNT1, GNA13, CNOT6, PPM1H, UBE2C, TRIM5, MTMR6, MACROH2A2, SRPRA, KCNE4, TRIM22, GRM4, STX2, DAPK1, SP3, AMMECR1, CYP1B1, FBXO27, KIF16B, TMSB4X, SRP54, SH3BP4, CA14, MSANTD3, PTGFR, HOMER1, HS3ST1, ACTN1, MAP3K1, CRYM, SMARCD1, NTRK2, OBI1, MPZ, NPM1, GALNT15, PRRC1, ZNF883, ATP5MG, NONO, FBXO41, SOX8, PSMA4, MTMR4, IGF2BP3, LPP, HADHA, CCND2, TBX3, BZW1, OLIG2, ARID5A, KNTC1, C21orf58, SLC38A10, ZCCHC24, CELF4, RPL24, BACE1, TAGLN, CACNG5, ACADVL, HNRNPUL1, KCNIP4, FBXO7, CYFIP2, RPL9, GDPD2, ZNF33B, TNS1, PCDH9, MACROH2A1, HMOX2, TFPI, PGCKA1, PPP1R15B, TPBG, PPP4R4, HDGFL2, ACAT2, ARAP2, RPP25, SLCO3A1, EGLN3, CLU, CHMP2A, DNAH11, ANOS1, GPAA1, ZNF267, MCM3, CDC25B, SPTBN1, UNC5B, RALGPS2, RAD21, RPLP2, NCOA7, CDH10, XRCC6, E2F8, CCNE2, HNRNPLL, STK32B, CEP152, PLP2, P3H2, TMEM256, SPATA7, TMEM127, SRSF2, KAT8, TMEM123, NTN4, RAP1GDS1, CCNB2, S1PR3, NARS1, LRRTM4, NCOA3, RASGRF1, LUC7L2, NCEH1, EID1, MACIR, NCAN, MTARC2, RIMS3, ITGA9, TUBB2B, PHF6, RWDD1, DIO2, SHFL, ANP32E, ITPR1, ARL4C, GLIS3, PSD2, PPIL4, MGST1, RHOBTB3, PTMA, PAFAH1B2, DHRS2, NOP53, NLGN1, MARCKS, SNTG1, GIGYF2, CD47, HNRNPR, RPS19, LIX1L, EPHB1, SLC43A2, GPRIN1, LTBP1, PCNA, PRKG2, MDGA1, EVA1C, BAHCC1, TRMT11, GID8, FBXO32, RGS7, RTKN2, THY1, ERC1, ZNF536, ABCA8, SNRNP200, ZMAT2, TSPAN2, DDX5, DPF3, SRRM1, COL1A2, RTRAF
